Paper: PMC6004564
Source: Rummagene, which extracts columns of genes from supplementary tables. Genes are given as human symbols even where the study used another organism, and not in the table's order.

Column: ml8b00081.nxml--tyrosine_kinase
Caption: biologically relevant targets are membrane proteins (PDGFRα, EPHA1, FGR1, FLT1, DDR1, IGF1R, and LTK) (**Table 1**)  Ponatinib Kinase Profiling Using NaLTSAPDGFRaEPHA1FGFR1FLT1DDR1IGF1RLTKABL1FYNJAK1FRKLYNYESHCKSRCLCKCSKJAK2JAK2–JH1JAK2–JH2
Genes (16): LCK, HCK, SRC, FGFR1, FRK, IGF1R, DDR1, CSK, JAK1, ABL1, FYN, EPHA1, LYN, JAK2, FLT1, LTK
